Paper: PMC10103529
Gene lists read by software from the paper's tables and supplementary files (Rummagene). Names were converted to human gene symbols, whatever the organism studied; row order is not kept.

Column: 12967_2023_4092_MOESM5_ESM.xls-S13_log2Exp_Cor_Cross_platforms-Table_S13_per_sample_Spearman_correlation_r_between_35_overlapping_samples_on_log2-transformed_counts
Caption: gene count data. For expression correlations, log2-transformed count data showed Spearman correlation (r) between 0.**5**  Additional file 5: Table S13. Cross-platform Spearman correlations of 35 overlapping samples counts data; Table S14, S15. Gene rank consistency tables of 20 HKGs and all 762 overlapping genes
Genes (19): FAU, HTR1E, PSMD1, RPS13, RPS15, RPS16, RPS17, RPS18, RPS19, RPS20, RPS21, RPS23, RPS24, RPS25, RPS26, RPS27, RPS28, RPS29, RPS5

Column: 12967_2023_4092_MOESM5_ESM.xls-S14_Avg_consistency_scores_20HK-Unnamed_0; 12967_2023_4092_MOESM5_ESM.xls-S14_Avg_consistency_scores_20HK-genes
Genes (20): ABCF1, DNAJC14, ERCC3, G6PD, GUSB, MRPL19, NRDE2, OAZ1, POLR2A, PSMC4, PUM1, SDHA, SF3A1, STK11IP, TBC1D10B, TBP, TFRC, TLK2, TMUB2, UBB

Column: 12967_2023_4092_MOESM5_ESM.xls-S15_Avg_consistency_scores_all-Unnamed_0
Genes (755): A2M, ABCF1, ACVR1C, ADAM12, ADGRE1, ADM, ADORA2A, AKT1, ALDOA, ALDOC, ANGPT1, ANGPT2, ANGPTL4, ANLN, APC, APH1B, API5, APLNR, APOE, APOL6, AQP9, AREG, ARG1, ARG2, ARID1A, ARNT2, ATF3, ATM, AXIN1, AXL, B2M, BAD, BAMBI, BATF3, BAX, BBC3, BBS1, BCAT1, BCL2, BCL2L1, BCL6B, BID, BIRC3, BIRC5, BLK, BLM, BMP2, BNIP3, BNIP3L, BRCA1, BRCA2, BRD3, BRD4, BRIP1, BTLA, C1QA, C1QB, C2, C5, C5AR1, C7, CASP1, CASP3, CASP8, CASP9, CBLC, CCL13, CCL14, CCL18, CCL19, CCL2, CCL20, CCL21, CCL22, CCL4, CCL5, CCL7, CCL8, CCNA1, CCNB1, CCND1, CCND2, CCND3, CCNE1, CCNO, CCR2, CCR4, CCR5, CD14, CD163, CD19, CD1C, CD2, CD209, CD244, CD247, CD27, CD274, CD276, CD28, CD300A, CD36, CD38, CD3D, CD3E, CD3G, CD4, CD40, CD40LG, CD44, CD47, CD48, CD5, CD58, CD6, CD68, CD69, CD7, CD70, CD74, CD79A, CD79B, CD80, CD84, CD86, CD8A, CD8B, CD96, CDC20, CDC25C, CDH1, CDH11, CDH2, CDH5, CDK2, CDK6, CDKN1A, CDKN1C, CDKN2A, CDKN2B, CEACAM3, CEBPB, CENPF, CEP55, CES3, CGAS, CHUK, CLEC14A, CLEC4E, CLEC5A, CLEC7A, CMKLR1, CNTFR, COL11A1, COL11A2, COL17A1, COL4A5, COL5A1, COL6A3, COMP, COXFA4L2, CPA3, CRABP2, CSF1, CSF1R, CSF2, CSF2RB, CSF3, CSF3R, CST2, CTAG1B, CTLA4, CTNNB1, CTSS, CTSW, CX3CL1, CX3CR1, CXCL1, CXCL10, CXCL11, CXCL12, CXCL13, CXCL14, CXCL16, CXCL2, CXCL3, CXCL5, CXCL6, CXCL8, CXCL9, CXCR2, CXCR3, CXCR4, CXCR6, CYBB, DAB2, DDB2, DEFB134, DEPTOR, DIPK2B, DKK1, DLL1, DLL4, DNAJC14, DNMT1, DPP4, DTX3L, DTX4, DUSP1, DUSP2, DUSP5, E2F3, EDN1, EGF, EGFR, EGR1, EIF2AK2, EIF2B4, EIF4EBP1, EIF5AL1, ELOB, ENO1, ENTPD1, EOMES, EPCAM, EPM2AIP1, ERBB2, ERCC3, ERO1A, ESR1, EXO1, EZH2, F2RL1, FADD, FAM124B, FANCA, FAP, FAS, FASLG, FBP1, FCAR, FCGR1A, FCGR2A, FCGR2B, FCGRT, FCN1, FCRL2, FGF13, FGF18, FGF9, FGFR1, FLNB, FLT1, FOSL1, FOXP3, FPR1, FPR3, FSTL3, FUT4, FYN, FZD8, FZD9, G6PD, GAS1, GBP1, GBP2, GBP4, GHR, GIMAP4, GIMAP6, GLI1, GLS, GLUD1, GLUL, GMIP, GNG4, GNLY, GOT1, GOT2, GPC4, GPR160, GPSM3, GUSB, GZMA, GZMB, GZMH, GZMK, GZMM, H2AX, HAVCR2, HCK, HDAC11, HDAC3, HDAC4, HDAC5, HDC, HELLS, HERC6, HES1, HEY1, HIF1A, HK1, HK2, HLA-A, HLA-B, HLA-C, HLA-DMA, HLA-DMB, HLA-DOA, HLA-DOB, HLA-DPA1, HLA-DPB1, HLA-DQA1, HLA-DQA2, HLA-DQB1, HLA-DRA, HLA-DRB1, HLA-DRB5, HLA-E, HLA-F, HMGA1, HMGB1, HNF1A, HRAS, HSD11B1, ICAM1, ICAM2, ICAM3, ICAM5, ICOS, ID4, IDO1, IER3, IFI16, IFI27, IFI35, IFI6, IFIH1, IFIT1, IFIT2, IFIT3, IFITM1, IFITM2, IFNAR1, IFNG, IFNGR1, IFNGR2, IFT70A, IGF2R, IHH, IKBKB, IKBKG, IL10, IL10RA, IL11, IL11RA, IL12RB2, IL15, IL16, IL18, IL18R1, IL1A, IL1B, IL1R2, IL1RN, IL2, IL21R, IL22RA1, IL24, IL2RA, IL2RB, IL2RG, IL32, IL33, IL34, IL6, IL6R, IL7R, INHBA, IRF1, IRF2, IRF3, IRF4, IRF5, IRF7, IRF8, IRF9, ISG15, ITGA1, ITGA2, ITGA4, ITGA6, ITGAE, ITGAL, ITGAM, ITGAV, ITGAX, ITGB2, ITGB3, ITGB8, ITPK1, JAG1, JAG2, JAK1, JAK2, JAK3, KAT2B, KDR, KIF2C, KIR2DL3, KIR3DL1, KIR3DL2, KIT, KLRB1, KLRD1, KLRK1, KRAS, LAG3, LAIR1, LAMA1, LAMB3, LAMC2, LCK, LDHA, LDHB, LGALS9, LIF, LILRA1, LILRA5, LILRB2, LILRB4, LOXL2, LRRC32, LTB, LTBP1, LY9, LY96, LYZ, MAGEA1, MAGEA12, MAGEA4, MAGEB2, MAGEC1, MAGEC2, MAML2, MAP3K12, MAP3K5, MAP3K7, MAP3K8, MAPK10, MARCO, MELK, MET, MFGE8, MFNG, MGMT, MICA, MICB, MKI67, MLANA, MLH1, MMP1, MMP7, MMP9, MMRN2, MRC1, MRE11, MRPL19, MS4A1, MS4A2, MS4A4A, MS4A6A, MSH2, MSH6, MTOR, MX1, MXI1, MYC, MYCT1, MYD88, NBN, NCAM1, NCR1, NECTIN1, NECTIN2, NEIL1, NF1, NFAM1, NFATC2, NFIL3, NFKB1, NFKB2, NFKBIA, NFKBIE, NGFR, NID2, NKG7, NLRC5, NLRP3, NOD2, NOS2, NOTCH1, NOTCH2, NRAS, NRDE2, NT5E, OAS1, OAS2, OAS3, OASL, OAZ1, OLFML2B, OLR1, OTOA, P2RY13, P4HA1, P4HA2, PALMD, PARP12, PARP4, PARP9, PC, PCK2, PDCD1, PDCD1LG2, PDGFA, PDGFB, PDGFRB, PDK1, PDZK1IP1, PECAM1, PF4, PFKFB3, PFKM, PGPEP1, PIAS4, PIK3CA, PIK3CD, PIK3CG, PIK3R1, PIK3R2, PIK3R5, PKM, PLA1A, PLA2G2A, PLOD2, PMS2, PNOC, POLD1, POLR2A, PPARG, PPARGC1B, PRF1, PRKAA2, PRKACB, PRKCA, PRKX, PRLR, PROM1, PRR5, PSMB10, PSMB5, PSMB8, PSMB9, PSMC4, PTCD2, PTEN, PTGER4, PTGS2, PTPN11, PTPRC, PUM1, PVR, PVRIG, RAD50, RAD51, RAD51C, RASAL1, RASGRF1, RB1, RBL2, RELA, RELB, RELN, REN, RICTOR, RIPK1, RIPK2, RIPK3, RNLS, ROBO4, ROCK1, ROR2, RORC, RPL23, RPL7A, RPS6KB1, RPTOR, RRM2, RSAD2, RUNX3, S100A12, S100A8, S100A9, SAMD9, SAMSN1, SBNO2, SDHA, SELE, SELL, SELP, SERPINA1, SERPINB5, SERPINH1, SF3A1, SFRP1, SFRP4, SFXN1, SGK1, SH2D1A, SHC2, SIGLEC1, SIGLEC5, SIGLEC8, SIRPA, SIRPB2, SLAMF7, SLC11A1, SLC16A1, SLC1A5, SLC2A1, SLC7A5, SMAD5, SMAP1, SNAI1, SNCA, SOCS1, SOX10, SOX11, SOX2, SPIB, SPP1, SPRY4, SREBF1, SRP54, STAT1, STAT2, STAT3, STAT4, STC1, STING1, STK11IP, SYK, TAF3, TAP1, TAP2, TAPBP, TAPBPL, TBC1D10B, TBP, TBX21, TBXAS1, TCF3, TCL1A, TDO2, TFRC, TGFB1, TGFB2, TGFB3, TGFBR1, TGFBR2, THBD, THBS1, THY1, TICAM1, TIE1, TIGIT, TLK2, TLR1, TLR2, TLR3, TLR4, TLR5, TLR7, TLR8, TLR9, TMEM140, TMUB2, TNF, TNFAIP3, TNFAIP6, TNFRSF10B, TNFRSF10C, TNFRSF10D, TNFRSF11A, TNFRSF11B, TNFRSF14, TNFRSF17, TNFRSF18, TNFRSF1A, TNFRSF1B, TNFRSF25, TNFRSF4, TNFRSF8, TNFRSF9, TNFSF10, TNFSF12, TNFSF13, TNFSF13B, TNFSF18, TNFSF4, TNFSF8, TNFSF9, TNKS, TP53, TPI1, TPM1, TRAF1, TRAT1, TREM1, TREM2, TRIM21, TSLP, TWF1, TWIST1, TWIST2, TYMP, TYMS, UBA7, UBB, UBE2C, UBE2T, ULBP2, VCAM1, VCAN, VEGFA, VEGFB, VEGFC, VHL, VSIR, VTCN1, WDR76, WNT10A, WNT11, WNT2, WNT2B, WNT3A, WNT4, WNT5A, WNT5B, WNT7B, ZAP70, ZC3H12A, ZEB1, ZEB2
